Paper: PMC11484716
Gene lists read by software from the paper's tables and supplementary files (Rummagene). Names were converted to human gene symbols, whatever the organism studied; row order is not kept.

Column: tlcr-13-09-2116-supplementary.pdf-1-Gene_names
Genes (20): TPM4, RPS2, UBAP2L, DBN1, DDX5, CSNK1A1, AIFM1, H1-4, KRT31, ERC1, HNRNPC, NFKBIA, PABPC4, MYO1D, ITGB4, LIMA1, ZNF185, CNOT12, CAPZA2, RPL18
